Paper: PMC9295930
Source: Rummagene, which extracts columns of genes from supplementary tables. Genes are given as human symbols even where the study used another organism, and not in the table's order.

Column: Table_4.DOCX-0-Unnamed_1
Caption: datasets was performed to determine the relationship between TAZ expression and tumor-associated immune processes (**Supplementary Table 4**)  Click here for additional data file
Genes (29): BCL6, CCR7, CCR8, CD19, CD1C, CD79A, CD8A, CD8B, FOXP3, GZMA, HLA-DPA1, HLA-DPB1, HLA-DQB1, HLA-DRA, IFNG, IL21, IRF5, ITGAM, ITGAX, MS4A1, NOS2, NRP1, PTGS2, SIGLEC5, STAT1, STAT4, STAT5B, TBX21, TGFB1

Column: Table_4.DOCX-0-Unnamed_7
Caption: datasets was performed to determine the relationship between TAZ expression and tumor-associated immune processes (**Supplementary Table 4**)  Click here for additional data file
Genes (29): C3AR1, CCL2, CD163, CD2, CD3D, CD3E, CD68, CD86, CSF1R, CTLA4, GATA3, HAVCR2, IL10, IL13, IL17A, KIR2DL1, KIR2DL3, KIR2DL4, KIR2DS4, KIR3DL1, KIR3DL2, KIR3DL3, LAG3, MS4A4A, PDCD1, STAT3, STAT5A, STAT6, VSIG4

Column: Table_3.XLSX-Sheet1-Correlated_Gene
Caption: and P < 0.05. Finally, a total of 254 aberrantly expressed genes were obtained (**Supplementary Table 3**)  Click here for additional data file
Genes (239): ABHD12B, ABHD16A, ACSS2, ACVR1C, ADAMTS6, ADCK1, AFG3L2, ALDH18A1, ANGPTL4, ANXA4, APEX2, APOBEC3B, APOBEC3G, ARHGEF9, ARL17A, ARL9, ATP6AP1, ATP8B1, AZIN2, BCAP31, BCAT1, BIRC2, BRPF3, CCL3L1, CCN4, CCR1, CD8B, CDH11, CDIP1, CDK14, CGAS, CHN1, CHORDC1, CHST8, CKLF, CLEC1A, CLEC4E, CLEC5A, CLMP, CMKLR2, CMPK2, COL24A1, COLEC11, COX19, CP, CPVL, CSF2RA, CSGALNACT1, CSRP2, CTCFL, CXCL12, CXCL13, CXCR4, CYBRD1, DAGLA, DBP, DCN, DEXI, DGCR6L, DKC1, DLL4, DNAJA1, DNAJC11, DNAJC18, DND1, DRD5, DSEL, DZIP1, DZIP1L, EBF2, ECSCR, EDA2R, EED, EFNB1, EHD3, EIF2S3, EIF4G3, ERC2, ERG28, F8A1, FAM181B, FAM199X, FAP, FBN1, FBXO3, FCGR2C, FGF1, FGF12, FIBCD1, FOXP4, FREM1, FRMD6, FRRS1, GALE, GBP1, GLIPR2, GLT8D2, GLTP, GRID1, HACD1, HAPLN1, HEATR4, HLA-DMB, HLA-DOA, HLA-DRA, HLA-DRB5, HOXA5, IFI44L, IFIT1, IL12B, INTS1, IRAK3, ITGB1, KCNJ15, KCTD14, KDELR3, KDM7A, KERA, KIAA1586, KLHL26, LDB2, LDLRAP1, LPAR4, LPAR5, LPAR6, LRRK2, LRRN1, LYPD1, MAGED4B, MAT2B, MED7, MEIS3, MEOX1, MLLT11, MTCL3, NAGK, NCOA4, NEK11, NFIL3, NKAP, NOX4, NPM2, NYAP2, OGDH, OPA1, PDLIM2, PGBD1, PHETA2, PHKA1, PITPNB, PKIA, PLD1, POFUT4, PPM1D, PPP2R1A, PPP2R2B, PPP3CC, PPP4R4, PRRX1, PRSS8, PRTG, PSMD11, PTHLH, PUS1, RAB2B, RAB31, RAB8B, RASGRF2, RAVER1, RBM28, RBMXL1, RBX1, RECQL, RFX7, RFX8, RTP4, SCO2, SHMT2, SHROOM4, SKIC8, SLC25A43, SLC29A2, SLC35A2, SLCO1B1, SLCO3A1, SLFN12, SMCO4, SMIM10, SNAI2, SNX11, SP100, SP110, SPATS2L, SPON2, SPP1, SRRD, SRRM3, STAC, SYAP1, SYCE2, TBX1, TBX20, TCEA3, TEFM, TENT5C, TLL2, TNPO3, TRIM21, TRIM24, TRPC3, TSR2, TUSC3, UBD, UFD1, URGCP, USP18, UTP11, UTS2B, VIT, VTA1, VWA8, WDR55, XIAP, XRCC6, ZBP1, ZDHHC9, ZNF143, ZNF280D, ZNF43, ZNF468, ZNF547, ZNF568, ZNF682, ZNF829, ZNF844, ZNF845, ZNF85, ZSCAN16, ZSCAN26
